Gene lists read by software from the paper's tables and supplementary files (Rummagene). Names were converted to human gene symbols, whatever the organism studied; row order is not kept.

Genes (25): PRPF3, PRPF40A, PRMT6, SUV39H1, SP3, SMARCE1, PRPF40B, TCF20, HLCS, SMARCB1, AFF4, DGCR8, SIRT1, CXXC5, TRA2B, PHF14, DNMT1, RBPJ, DHX9, YY1, CREB1, GTF2B, PSIP1, SIN3A, ATRX
Column: v1.xml-TABLE_1-Function

Paper: PMC13632474
